Paper: PMC12790346
Source: Rummagene, which extracts columns of genes from supplementary tables. Genes are given as human symbols even where the study used another organism, and not in the table's order.

Column: ANIE-65-e21575-s002.pdf-10-Atom_1
Genes (6): C6 C5 C4A C7 C3 C2

Column: ANIE-65-e21575-s002.pdf-11-Atom
Genes (9): C12orf57 PSMD1 C4A C5 C6 C3 C7 C2 C9

Column: ANIE-65-e21575-s002.pdf-15-Atom_3
Genes (10): C12orf57 C3 SUPT20H C7 C9 C4A PLAC8 C6 C2 C5
